Paper: PMC6960231
Source: Rummagene, which extracts columns of genes from supplementary tables. Genes are given as human symbols even where the study used another organism, and not in the table's order.

Column: Table_2.xlsx-Sheet1-Supplementary_Table_2_List_of_qPCR_primers_used_for_validation_experiment_in_different_breeds
Caption: for qPCR were designed with Primer Premier 5 (v5.00, http://www.premierbiosoft.com) and are listed in **Supplementary Table S2**  Click here for additional data file
Genes (12): BLMH DCN GAPDH GJA1 GLYATL2 IFI30 JAK1 KRT2 KRTAP3-1 PDGFC PEX19 TCHH

Column: Table_5.xlsx-Sheet1-Unnamed_7
Caption: identified, including 1,651 hypermethylated DMRs and 2,128 hypomethylated DMRs in the 45-day sample ( **Supplement Table S5**)  Click here for additional data file
Genes (993): ABCA13 ABCB4 ABCC11 ABCC2 ABCC8 ABCF3 ABRA ACADSB ACOXL ACSS1 ACTN1 ACTN3 ADAM12 ADAM23 ADAMTS12 ADAMTS16 ADAMTS17 ADAMTS19 ADAMTS3 ADAMTSL3 ADCY5 ADCY8 ADD2 ADGRA3 ADGRB3 ADGRD1 ADGRF1 ADGRG6 ADGRL1 ADGRV1 ADTRP AFAP1L2 AFDN AFF1 AFF3 AFG2A AGAP1 AGBL1 AIDA AIRE AKNA ALPK3 ANK2 ANK3 ANKIB1 ANKMY1 ANKRD28 ANKS1A ANKS1B ANO3 ANTXR1 ANXA13 AOAH APBA1 APBA3 APBB2 APOB APOBEC1 APP APPL2 AQP9 ARHGAP24 ARHGAP25 ARHGAP26 ARHGAP35 ARHGEF11 ARHGEF19 ARHGEF33 ARHGEF37 ARID1B ARID3B ARID4B ARID5B ARL15 ARMC2 ARMC9 ARNT2 ASH2L ASIC2 ASTN2 ATAD5 ATF3 ATG7 ATP13A5 ATXN1 ATXN10 AUTS2 AVEN B3GALT1 B3GAT2 B4GALT2 B4GALT4 BAIAP2L1 BASP1 BCAR3 BCAS1 BFSP2 BICD1 BLMH BMPER BNC2 BPIFB4 BRD7 BSCL2 BSDC1 BTBD3 BTBD9 BTD C1R C2CD5 CA10 CACNA1C CACNA1G CACNA2D1 CACNA2D3 CACNA2D4 CACNG3 CADM2 CALCR CALD1 CAMK1D CAMK2D CAPN14 CARM1 CASTOR2 CAVIN2 CCBE1 CCDC149 CCDC158 CCDC167 CCDC178 CCDC30 CCDC43 CCDC60 CCDC73 CCDC91 CD109 CD300LF CD36 CD3E CD44 CD83 CDCP1 CDH12 CDH13 CDH23 CDK5RAP2 CDK6 CDKL1 CDS2 CEBPZ CELF5 CEP68 CFAP46 CFAP57 CHAF1B CHCHD3 CHD1L CHD2 CHD6 CHRNA2 CHRNB1 CIDEA CLASP2 CLN3 CLNK CMTM4 CNGB3 CNKSR3 CNR2 CNST CNTFR CNTLN CNTN1 CNTN4 CNTN5 CNTNAP2 COG7 COL14A1 COL21A1 COL22A1 COL23A1 COL24A1 COL26A1 COL27A1 COL5A3 COLGALT2 COMMD1 COMMD10 COPS2 CORIN CORO6 CPNE4 CPPED1 CPQ CPVL CRADD CRB1 CRB2 CREB5 CRPPA CSMD1 CSMD2 CSTL1 CTNNA2 CTNNBL1 CTPS1 CUX1 CUX2 CWC22 CYFIP2 DAAM2 DAB1 DACH2 DCBLD1 DCC DCHS2 DCLK2 DCT DEPDC1B DESI1 DGKB DHRS1 DHRS3 DIAPH1 DIAPH3 DICER1 DLEC1 DLGAP1 DLGAP2 DNAI1 DNAJC12 DNAJC3 DNAJC6 DOCK2 DOK5 DOK6 DOP1A DPH2 DPT DPYD DRC11 DRC2 DRC4 DRD3 DSCAM DSCAML1 DSG1 DSTYK DTNA DYNC1H1 DYSF DZIP1L EBF3 EDARADD EDIL3 EFCAB11 EFCAB13 EFCAB6 EFCAB8 EFR3B ELAPOR2 ELAVL4 ELMO1 ELOA EML5 EML6 ENOX1 ENTREP2 EPB41L2 EPB41L4A EPB41L4B EPB41L5 EPHA5 EPHA7 EPHB2 EPYC ERC1 ERC2 ERCC4 ERGIC1 ERI3 ERMARD ERN1 ERO1B ESR1 ESRP1 ETV6 EVC2 EXOC4 EXOC6B EXT1 EXTL1 EYA3 FAM111B FAM135B FAM184A FAM222A FAM222B FAM3B FANCC FANK1 FARS2 FAT3 FBXL2 FBXL22 FBXL4 FBXL7 FBXO8 FBXW12 FBXW4 FBXW7 FBXW8 FER1L5 FERMT2 FGD6 FGF12 FGF14 FGGY FHIP1A FHIT FHL2 FIG4 FKBP9 FRMD4A FRMD4B FRMD6 FSHR FSIP1 FSTL4 FSTL5 FTO FUCA1 FYN GABRB1 GALNT1 GALNT16 GALNT18 GALNT9 GALNTL6 GAN GAP43 GARIN5A GARNL3 GARRE1 GDE1 GDF10 GDPD1 GGCX GHR GJA1 GJA10 GLB1 GLI2 GLI3 GLIPR1 GLMN GLT1D1 GMDS GNAT1 GNS GOLT1A GPATCH2L GPC5 GPC6 GPD2 GPR158 GPR39 GPRIN3 GRAMD1C GRHL1 GRIA4 GRID1 GRID2 GRIK2 GRIK3 GRIK4 GRIN2A GRK3 GRM5 GRM8 GRTP1 GSN GTSE1 HACD2 HCK HCRTR2 HECW1 HECW2 HEPACAM2 HERC3 HERC6 HIVEP3 HK1 HLCS HM13 HMCN2 HOGA1 HOOK3 HOXB5 HS6ST3 HSD11B1 HSPA12B HTR2A HYDIN IFIH1 IFITM10 IFNAR1 IFT81 IGF1 IL12RB2 IL15RA IL17D ING3 INPP4B INSR IP6K2 IPO11 IQGAP2 ITIH5 ITPKB ITPR1 JPH3 JRKL KALRN KANK1 KAT6A KCNAB1 KCNB2 KCNH1 KCNIP3 KCNIP4 KCNJ1 KCNJ15 KCNJ6 KCNK1 KCNMA1 KCNN2 KCNT1 KCP KCTD1 KCTD19 KHDRBS3 KIAA1549L KIAA1755 KIF13B KIF17 KIF26B KIRREL3 KITLG KLF12 KLF4 KLHL20 KLHL29 KLHL7 KSR2 KYAT3 KYNU LAMA4 LAMB4 LAMTOR4 LARGE1 LARP4 LCP2 LDLR LDLRAD3 LEF1 LELP1 LGMN LHFPL3 LHFPL6 LIG1 LIN28B LIPC LMO7 LMTK1 LMTK2 LONP2 LOXL2 LRIF1 LRP1 LRP1B LRP6 LRRC36 LRRC43 LRRC46 LRRC7 LRRC8D LRRTM4 LSAMP LTV1 LUZP2 LVRN LY86 LYN MACROD2 MAGI1 MAGI2 MAML2 MAN1A1 MAP2 MAP2K5 MAP2K6 MAP3K5 MAPDA MAPRE2 MASP1 MAST4 MATN4 MB MCC MCTP1 MDGA2 MED12L MED13L MERTK METTL16 METTL8 MFSD6 MKI67 MMP1 MMP16 MORC1 MOXD1 MREG MRM3 MRPS28 MRPS31 MSH2 MSI2 MSR1 MTAP MTHFD1L MTMR11 MTMR3 MTMR9 MTR MTRR MTSS1 MTUS1 MUC4 MVB12A MYH7B MYO18B MYO1D MYO3A MYO3B MYO5C MYOF MYOM1 MYT1L NAALADL1 NALCN NALF1 NAPA NAPSA NAV2 NBEA NCALD NCOA1 NDFIP1 NDFIP2 NEDD9 NEK11 NELL1 NETO1 NFIA NGF NHEJ1 NIBAN1 NKAIN2 NKD1 NLGN1 NME7 NMUR2 NOD1 NPHP4 NPL NPR3 NR5A2 NRAP NRG3 NRIP3 NRXN1 NRXN3 NSMCE2 NTM NTNG1 NTRK3 NUDCD1 NUDT12 NUDT13 NUDT3 NUP42 NUTM1 NXN NXPH1 NYAP2 OCA2 ODAD4 OGFOD3 OLA1 OPCML OTOA OXR1 OXTR P2RY6 PADI4 PAG1 PAK2 PAK5 PANK1 PANX1 PAPSS2 PAQR5 PARD3 PARD6G PARVB PAX5 PAX8 PCCB PCDH15 PCGF3 PCLO PDE10A PDE1A PDE1C PDE3A PDE3B PDE4B PDE4D PDE6A PDE7B PDE8A PDGFC PDGFRL PDIA5 PDLIM5 PDXDC1 PDZRN3 PEBP4 PELI2 PGGT1B PGM5 PHACTR1 PHC2 PHLDB2 PHLPP1 PICK1 PIK3C2G PIK3C3 PIK3R5 PIN1 PITPNB PKHD1 PLA2G4A PLA2G4D PLA2G4F PLA2R1 PLCB1 PLCB4 PLCH1 PLEKHA5 PLEKHG7 PLEKHM3 PLXDC2 PMS1 POLR3A PPARGC1A PPFIA2 PPHLN1 PPIP5K1 PPM1L PPP1R13B PPP1R17 PPP2R2A PPP2R2B PPP2R3A PRDM2 PRIM2 PRKAG3 PRKCA PRKCH PRKG1 PRKN PRPF6 PRR16 PRR5 PSIP1 PSKH1 PSMB2 PSMD3 PSMD9 PTPN23 PTPN3 PTPRD PTPRN2 PTPRR PTPRT QRICH2 QTMAN RAB38 RAB3GAP2 RAB5C RABEPK RABGAP1 RAD51B RALBP1 RALGAPA2 RALYL RAPGEF6 RASGEF1B RAVER2 RBFOX1 RBFOX3 RBKS RBM27 RBMS1 RBMS3 RBP1 RBPJ RD3 RELN RET RFFL RFT1 RFTN1 RGS6 RGS7 RHBG RHOT1 RIBC2 RIMBP2 RIMKLA RIPOR2 RNASEH1 RNASEH2B RNF111 RNF144A RNF169 ROBO1 ROBO2 ROR1 ROR2 RORB RPTOR RSPO2 RTN2 SALL2 SAMD12 SBK1 SCAPER SCARA5 SCARB1 SCFD2 SCGB1A1 SCML4 SCN5A SCTR SELL SEMA3A SEMA3D SEMA3E SEMA4F SEMA5A SEMA6A SFMBT2 SGK2 SGMS1 SH2D3C SH3D19 SH3GL2 SH3PXD2B SHANK1 SHISA6 SHISA9 SHLD2 SI SIDT1 SIGLECL1 SIK3 SIM1 SIN3B SIPA1L1 SIPA1L3 SLC10A2 SLC12A8 SLC15A4 SLC1A6 SLC22A6 SLC22A8 SLC24A4 SLC25A20 SLC25A21 SLC25A48 SLC26A2 SLC26A7 SLC29A3 SLC2A13 SLC35D1 SLC35F3 SLC36A3 SLC38A1 SLC38A4 SLC38A9 SLC39A10 SLC39A11 SLC44A3 SLC4A10 SLC5A12 SLC6A11 SLC9A9 SLCO2B1 SLIT1 SLIT3 SLX4IP SMAD3 SMAD7 SMCO1 SMCO2 SNCA SNCAIP SNPH SNTB1 SNTG1 SNTG2 SNX29 SNX30 SNX7 SOCS5 SOD2 SORBS1 SORCS1 SORCS2 SPATA16 SPATA3 SPATS2 SPINT2 SPTBN1 SPTLC3 SRGAP2 SRRM4 SSC4D ST3GAL6 STAB2 STAR STARD13 STAT4 STAU2 STK32B STK39 STX8 SUCLG2 SUFU SUMF1 SV2C SYCP1 SYCP2L SYNE1 SYNPO2 SYT1 SYT4 SYT9 SYTL2 TACC1 TAFA4 TANC1 TAOK3 TBC1D10A TBC1D2 TBXAS1 TCAIM TCF4 TCF7L1 TCF7L2 TDO2 TDP1 TDRD12 TDRD7 TEAD1 TENM2 TGFA TGFBR1 TGFBR3 THADA THRB THSD4 THSD7B TJP2 TLE1 TM9SF4 TMC2 TMEFF2 TMEM108 TMEM117 TMEM132B TMEM132C TMEM132D TMEM138 TMEM144 TMEM178B TMEM184B TMEM232 TMEM245 TMEM44 TMEM63C TMEM8B TMTC1 TNC TNFRSF21 TNS1 TOR1AIP1 TOX3 TPMT TPR TPRG1 TRAF3IP2 TRAF5 TRDMT1 TREH TRIM14 TRIM2 TRIM69 TRIQK TRMT1L TRPC3 TRPC4AP TRPM1 TSHZ1 TSNAX TSPAN19 TSPAN5 TSPEAR TTC21A TTL TUSC3 UBAC2 UBASH3B UBXN4 UGGT1 ULK4 UMODL1 UNC13A UNC5C UNC79 UNC80 UNKL UPF1 URB1 USH2A UST UTRN VAPA VAT1L VAV3 VDR VEPH1 VIM VSNL1 VSTM2L VTI1A WDR48 WDR7 WSCD2 WWOX XKR4 XPO6 XRCC1 XRCC5 YPEL2 ZBBX ZBTB49 ZBTB7C ZC2HC1C ZC3H7B ZCCHC14 ZCWPW2 ZDHHC14 ZFAND3 ZFP1 ZMAT4 ZNF362 ZNF385B ZNF385D ZNF451 ZNF521 ZNF536 ZNF608 ZNF609 ZNF789 ZNF804A ZPLD1 ZYG11A

Column: Table_5.xlsx-Sheet1-Unnamed_12
Caption: identified, including 1,651 hypermethylated DMRs and 2,128 hypomethylated DMRs in the 45-day sample ( **Supplement Table S5**)  Click here for additional data file
Genes (91): ACY1 ACYP1 ADCY6 BCAR3 BNC2 BTD CCDC82 CCNB2 CDC20 CDK5RAP2 CENATAC CENPU CHRNA2 CMTR2 COQ5 CSF1 CTRC CYRIB DENND10 DNAL4 DRC5 DTNA EDRF1 ERAP1 ETS1 EXO1 EXOSC2 EYA3 FANCC GLB1 GPRC5A GUCA2A HIPK3 IFT81 IPO11 KLHL7 LAPTM4B LCMT2 LMTK2 MAN2C1 MAP3K7CL MAP9 MAST4 METTL22 MPV17L2 MRPL10 MRPL45 MS4A13 MTERF1 MYO18B NARS1 NLK NMT1 NUDT4 PAK2 PCLO PFDN4 PIH1D2 PKDCC POLR2J PSAP PSMD9 PTPRF PXDC1 PYCR2 RETNLB RHBDD1 RNASEH2C RPIA RPL26 RPRD2 RTN4IP1 SH2D6 SH3TC2 SPSB2 SPTLC1 SUN1 TBC1D21 TFAM TGM3 TMEM43 TNFRSF18 TRAF3IP2 TREH URB1 WASF3 ZCCHC7 ZFPL1 ZNF132 ZNF746 ZNF805
